Source: Rummagene, which extracts columns of genes from supplementary tables. Genes are given as human symbols even where the study used another organism, and not in the table's order.

Genes (12): CCR7 CD2 CD3E CD68 CD79A CD8B HLA-DPA1 HLA-DQB1 HLA-DRA IL10 KIR2DS4 KIR3DL1
Column: BMRI2022-9774879.nxml--Immune_cells
Caption: 0.4, suggesting that CRY2 may affect prognosis through immune infiltration more than other CCGs. **Table 3**  Correlation analysis between four key CCGs and immune cell biomarkers for gliomaPCD8 + T cellCD8BT cell (general)CD3ECD2B cellCD79ATumor-associated macrophage (TAM)CD68IL10NeutrophilsCD11b (ITGAM)CCR7Natural killer cellKIR3DL1KIR2DS4Dendritic cellHLA-DQB1HLA-DRAHLA-DPA1BDCA-1 (CD1C)BDCA-4 (NRP1)CD11c (ITGAX)

Paper: PMC9273445
